Paper: PMC3119600
Gene lists read by software from the paper's tables and supplementary files (Rummagene). Names were converted to human gene symbols, whatever the organism studied; row order is not kept.

Column: v1.xml-Table_5-Gene_Name
Genes (61): SMUG1, POLH, MAD2L2, WRN, H2AX, BLM, ERCC1, CCNH, DUT, UBE2V2, DCLRE1A, RPA3, FANCL, RAD54B, CHAF1A, ATM, NUDT1, MBD4, RPA1, PCNA, FEN1, RAD52, UNG, UBE2A, RAD18, XPA, GTF2H3, ALKBH3, MLH1, GTF2H5, BRCA1, RAD23B, XRCC2, RPA2, MGMT, RAD1, FANCA, FANCD2, TDP1, NABP2, CDK7, PARP2, MSH6, ERCC6, XPC, RAD51C, UBE2N, NTHL1, RECQL4, XRCC4, FANCE, ERCC5, CETN2, DCLRE1B, HUS1, ERCC4, UBE2B, EME1, XRCC5, MNAT1, RAD23A

Column: v1.xml-Table_6-Gene_Name
Genes (28): MGST2, TXNRD2, GSTZ1, PRDX5, GSTO1, GSR, GLRX3, GLRX, GPX8, TXN, TXNL4B, GSTM3, PRDX6, GSTT1, GPX3, GSTP1, TXNDC17, ESD, GPX4, MGST3, PRDX2, TXNL4A, GLRX5, TXN2, SOD1, GSTK1, TXNL1, GSTO2
